Paper: PMC7168269
Gene lists read by software from the paper's tables and supplementary files (Rummagene). Names were converted to human gene symbols, whatever the organism studied; row order is not kept.

Column: biomedicines-08-00007.nxml--Marker
Caption: this evidence, Lgr5 may be a possible GCSC marker. We summarize these markers in **Table 1**  Gastric cancer stem cell markersCD44CD24/CD44CD54/CD44EpCAM/CD44ALDH1CD90CD71CD133CXCR4Lgr5
Genes (6): CXCR4 PROM1 THY1 ALDH1A1 CD44 TFRC
